Gene lists read by software from the paper's tables and supplementary files (Rummagene). Names were converted to human gene symbols, whatever the organism studied; row order is not kept.

Genes (5): SSTR3, SSTR4, SSTR5, SSTR2, SSTR1
Column: cancers-13-05704.nxml--SSTR
Caption: SSTRs expression was shown to have limited influence on OS and TTR (**Table 5**)  Association between SSTRs expression and overall survival (OS) or recurrence (TTR) from univariate Cox regression analyses. Significant results marked in boldSSTR1SSTR2SSTR3SSTR4SSTR5

Paper: PMC8616360
